Source: Rummagene, which extracts columns of genes from supplementary tables. Genes are given as human symbols even where the study used another organism, and not in the table's order.

Genes (5): DMRT1, FSHR, GAPDH, PRL, SRY
Column: 11250_2025_Article_4391.nxml-Table_2-Gene

Paper: PMC11965149
